Paper: PMC12722312
Source: Rummagene, which extracts columns of genes from supplementary tables. Genes are given as human symbols even where the study used another organism, and not in the table's order.

Column: 41467_2025_67206_MOESM4_ESM.xlsx-Table_S1-Diagnosis; 41467_2025_67206_MOESM8_ESM.xlsx-Fig4F-Diagnosis
Genes (8): AICDA, ATM, BRCA1, ICOS, LIG4, NFKB2, NIPBL, TNFRSF13B
